Paper: PMC4729482
Gene lists read by software from the paper's tables and supplementary files (Rummagene). Names were converted to human gene symbols, whatever the organism studied; row order is not kept.

Column: pone.0146505.s004.xlsx-Sheet1-AR_associated_genes_identified_in_ccRCC_not_pRCC
Caption: in pRCC and 136 were associated with AR in pRCC but not in ccRCC (**S4 Table**)  Genes whose expression is associated with AR in ccRCC but not in pRCC and vice versa.(XLSX)  Click here for additional data file
Genes (72): A1CF ADAM22 ANAPC1 APC ARHGAP35 ARHGEF12 AUP1 BIRC6 BRWD3 CLCN3 CUBN DDI2 DENND5B DGUOK DMXL1 DNAJC22 DRAP1 DYNC2H1 EIF4EBP2 ETV3 EXOC6B FAT4 FRMD3 GOLIM4 HEATR5B HIPK2 IL6ST IREB2 KDM5A KLHDC10 KMT2C LMBRD2 MAPK8 MAST4 MTM1 NBR1 NOL12 NPR3 NSD1 PANK3 PCYOX1 PIAS1 RAB4B RNF213 SAMD8 SAP30L SCNM1 SKIC3 SLC30A1 SLC67A2 SMCR8 SNRNP200 SNX30 SOCS7 SPATA6 SPG11 SS18L2 SYDE2 TANGO6 TGOLN2 TMEM11 TOR1AIP2 TUBGCP4 UBR2 UHMK1 USP12 USP8 XYLB YIPF6 ZFYVE9 ZNF704 ZXDA

Column: pone.0146505.s004.xlsx-Sheet1-AR_associated_genes_identified_in_pRCC_not_ccRCC
Genes (132): ADAT1 AFF4 AFG2A AKAP10 ANKFY1 AP1G1 ARHGAP5 ARL5B ASXL3 ATP7B ATRX AVL9 B4GALT5 BBX BMP2K BRD3 CAMSAP1 CBX6 CCDC186 CDC14B CEP97 CFAP97 CHD6 CLIC4 CNOT6L CPLANE1 CSNK2A3 CSRNP3 CTTNBP2NL DCAF1 DGKH DYNC1H1 ELMOD2 ERCC4 ERCC6L2 FAM120A FAM161B FAT1 FHIP1A FITM2 FNDC3A FTO GATC GLUD2 GNL3L GPC6 GSK3B HACD2 HAVCR1 HEATR5A IDE IGF1R ITCH JMJD1C KLF12 LNPEP LONRF3 LRCH3 MARVELD2 MIA2 MINDY2 MON1B MRTFB MSI2 MYCBP2 NCOA6 NCOR1 NEK1 NF1 NFIC NIN NUP160 OCLN PAFAH1B2 PALS1 PARP4 PDPR PLEKHA7 PTPRG PTPRK PUM1 QSER1 RAD54L2 RAPGEF2 RBL2 REV3L RFX3 RNF168 ROCK1 RPS6KA6 RREB1 RSPH3 SBF2 SH3D19 SHPRH SHROOM4 SIK2 SLC12A6 SLC24A1 SMAD9 SPATA13 SPTLC2 STOX2 STT3B TBC1D5 TM9SF2 TMPPE TOGARAM1 UGT2A3 UNC5D USF3 VPS13B VPS13C WWTR1 YLPM1 ZBED3 ZBTB37 ZC3H13 ZKSCAN8 ZNF28 ZNF354C ZNF407 ZNF426 ZNF570 ZNF573 ZNF585B ZNF592 ZNF611 ZNF619 ZNF689 ZNF791 ZNF81

Column: pone.0146505.s001.xlsx-Sheet1-ccRCC_positively_correlated_with_AR
Caption: a positive correlation coefficient (CC) >0.5 or a negative CC <-0.5 are listed in **S1 Table**  Genes whose mRNA expression is positively or negatively associated with AR mRNA expression in each of the three RCC subtypes.(XLSX)  Click here for additional data file
Genes (185): A1CF ADAM10 ADAM22 ADCY9 AMOT ANAPC1 ANKRD17 APC APOOL ARHGAP35 ARHGAP42 ARHGEF12 ASH1L ASXL2 ATE1 ATF2 ATF7IP ATP11A ATXN1L AUP1 BICC1 BIRC6 BLTP1 BPTF BRAF BROX BRWD3 BTBD8 CCNT1 CDC14C CDKL5 CHD9 CLCN3 CLOCK CNOT1 CREBBP CREBRF CSNK1G1 CUBN DDI2 DENND5B DGUOK DIP2B DMXL1 DNAJC22 DPP8 DRAP1 DYNC2H1 EIF4EBP2 EP300 ERC1 ETV3 EXOC6B EYA3 FAM168A FAT4 FER FRMD3 GAREM1 GOLIM4 GTF2A1 GTF2I GTF3C4 HEATR5B HIPK2 HIPK3 HUWE1 IL6ST IREB2 KBTBD7 KDM3B KDM5A KIAA1549 KIAA1671 KIAA1958 KIF13A KIF1B KLHDC10 KLHL11 KLHL27 KMT2C LATS1 LCOR LEPROT LMBRD2 LMTK2 LPP LRBA MAML2 MAN1A2 MAP3K13 MAP3K2 MAPK8 MARF1 MAST4 MGAT5 MIGA1 MTM1 MYO9A N4BP2 NBEAL1 NBR1 NCOA2 NECTIN3 NHLRC2 NOL12 NOP9 NPR3 NSD1 PANK3 PARD3B PCYOX1 PDPK1 PIAS1 PLEKHM3 POFUT4 POMK PRKAR2A PRPF8 RAB4B RAG1 RAPGEF6 RC3H2 REST RGP1 RIF1 RNF111 RNF213 RSF1 RSPRY1 SAMD8 SAP30L SBNO1 SCNM1 SKIC3 SLC30A1 SLC30A4 SLC67A2 SLX4IP SMCR8 SNRNP200 SNX29 SNX30 SOCS7 SPATA6 SPG11 SS18L2 STAG1 STRN SYDE2 TANGO6 TAOK1 TCAF1 TEAD1 TGFBRAP1 TGOLN2 TMEM11 TOR1AIP2 TRIM44 TRIM56 TRIP11 TRPM3 TTBK2 TUBGCP4 UBR2 UBXN7 UHMK1 USP12 USP8 UTP14C WDFY3 WDR31 WIPF2 XYLB YIPF6 ZBTB20 ZFP91 ZFYVE9 ZKSCAN1 ZNF462 ZNF623 ZNF699 ZNF704 ZNF827 ZXDA

Column: pone.0146505.s001.xlsx-Sheet1-ccRCC_negatively_associated_with_AR
Genes (8): AQR BRPF3 DGKH FAM161B HMBOX1 NF1 RAD50 SHPRH

Column: pone.0146505.s001.xlsx-Sheet1-pRCC_positively_associated_with_AR
Genes (245): ADAM10 ADAT1 ADCY9 AFF4 AFG2A AKAP10 AMOT ANKFY1 ANKRD17 AP1G1 APOOL ARHGAP42 ARHGAP5 ARL5B ASH1L ASXL2 ASXL3 ATE1 ATF2 ATF7IP ATP11A ATP7B ATRX ATXN1L AVL9 B4GALT5 BBX BICC1 BLTP1 BMP2K BPTF BRAF BRD3 BROX BTBD8 CAMSAP1 CBX6 CCDC186 CCNT1 CDC14B CDC14C CDKL5 CEP97 CFAP97 CHD6 CHD9 CLIC4 CLOCK CNOT1 CNOT6L CPLANE1 CREBBP CREBRF CSNK1G1 CSNK2A3 CSRNP3 CTTNBP2NL DCAF1 DGKH DIP2B DPP8 DYNC1H1 ELMOD2 EP300 ERC1 ERCC4 ERCC6L2 EYA3 FAM120A FAM161B FAM168A FAT1 FER FHIP1A FITM2 FNDC3A FTO GAREM1 GATC GLUD2 GNL3L GPC6 GSK3B GTF2A1 GTF2I GTF3C4 HACD2 HAVCR1 HEATR5A HIPK3 HUWE1 IDE IGF1R ITCH JMJD1C KBTBD7 KDM3B KIAA1549 KIAA1671 KIAA1958 KIF13A KIF1B KLF12 KLHL11 KLHL27 LATS1 LCOR LEPROT LMTK2 LNPEP LONRF3 LPP LRBA LRCH3 MAML2 MAN1A2 MAP3K13 MAP3K2 MARF1 MARVELD2 MGAT5 MIA2 MIGA1 MINDY2 MON1B MRTFB MSI2 MYCBP2 MYO9A N4BP2 NBEAL1 NCOA2 NCOA6 NCOR1 NECTIN3 NEK1 NF1 NFIC NHLRC2 NIN NOP9 NUP160 OCLN PAFAH1B2 PALS1 PARD3B PARP4 PDPK1 PDPR PLEKHA7 PLEKHM3 POFUT4 POMK PRKAR2A PRPF8 PTPRG PTPRK PUM1 QSER1 RAD54L2 RAG1 RAPGEF2 RAPGEF6 RBL2 RC3H2 REST REV3L RFX3 RGP1 RIF1 RNF111 RNF168 ROCK1 RPS6KA6 RREB1 RSF1 RSPH3 RSPRY1 SBF2 SBNO1 SH3D19 SHPRH SHROOM4 SIK2 SLC12A6 SLC24A1 SLC30A4 SLX4IP SMAD9 SNX29 SPATA13 SPTLC2 STAG1 STOX2 STRN STT3B TAOK1 TBC1D5 TCAF1 TEAD1 TGFBRAP1 TM9SF2 TMPPE TOGARAM1 TRIM44 TRIM56 TRIP11 TRPM3 TTBK2 UBXN7 UGT2A3 UNC5D USF3 UTP14C VPS13B VPS13C WDFY3 WDR31 WIPF2 WWTR1 YLPM1 ZBED3 ZBTB20 ZBTB37 ZC3H13 ZFP91 ZKSCAN1 ZKSCAN8 ZNF28 ZNF354C ZNF407 ZNF426 ZNF462 ZNF570 ZNF573 ZNF585B ZNF592 ZNF611 ZNF619 ZNF623 ZNF689 ZNF699 ZNF791 ZNF81 ZNF827

Column: pone.0146505.s001.xlsx-Sheet1-chRCC_positively_associated_with_AR
Genes (161): AADACL2 AAGAB ABHD17B ACACA ACSL3 ADAM22 ADARB2 ANGPT1 ARL6 ARL6IP1 ASB15 ASCL3 ATF7IP ATP2A2 ATP6V1C1 ATRNL1 AZIN1 BLTP1 BLTP3B BRCC3 C11orf87 CCDC126 CCDC141 CCNT1 CCPG1 CCR8 CCR9 CD1E CDHR2 CFTR CLASP2 CLCN3 CSGALNACT1 CSNK1G1 CTNNB1 CXXC4 CYP51A1 DAZ1 DAZ2 DCAF13 DDX4 DENND1B DENND4A DGKI DPP8 EMC2 EPHA6 ERCC6L2 ETV1 FAABTP FAM199X FAT3 FZD6 G3BP2 GCNT1 GPR151 GPR37 HACD2 HELLS HEPACAM2 HMGCS1 HSPA4L IHO1 INTS14 IQGAP2 KLHL18 KRTAP1-3 KYNU LAMB4 LARS2 LHFPL1 LIMA1 LMO3 LONP2 MAJIN MAN2A1 MFSD6 MLIP MORC4 MYCL NCALD NR1D2 NRAP NUDT12 OAZ2 ODAM OXGR1 OXR1 PANK3 PCYT1A PDCD6IP PDCL PDP2 PDZD2 PEX26 PIGG PIGO PLA1A PLCL2 PPM1L PRKACB PRKAR2A PXMP4 RAB11A RALGAPA2 RDH11 RGS22 RMI1 ROPN1B RORB ROS1 RPS6KA3 RRM2B RSPO2 SCAI SCIN SECISBP2L SERPINI2 SHC4 SLC14A2 SLC24A1 SLC33A1 SLC9A7 SLX4IP SNX1 SPG21 STRBP STT3B SYNJ2BP TBX22 TC2N TCFL5 TERT TIAM2 TM9SF2 TMEM74 TMPPE TMX4 TOPAZ1 TRIP4 TXK UBE2E1 UBP1 UBR5 UGT1A10 UNC5D USP3 USP4 VPS13C WDR7 XK XPO4 ZC2HC1B ZHX1 ZNF253 ZNF426 ZNF440 ZNF609 ZNF619 ZNF804B ZYG11B
